Paper: PMC8786777
Gene lists read by software from the paper's tables and supplementary files (Rummagene). Names were converted to human gene symbols, whatever the organism studied; row order is not kept.

Column: 43440_2021_337_MOESM1_ESM.docx-0-Gene_symbol
Caption: Supplementary file1 (DOCX 56 KB)
Genes (18): CYP2D6, PPIA, UGT2B15, GAPDH, CYP1A2, CYP2C9, CYP3A5, RPLP0, CYP2B6, UGT2B7, CYP2E1, UGT1A3, CYP2C8, HMBS, RPS9, UGT1A1, CYP3A4, CYP2C19

Column: 43440_2021_337_MOESM1_ESM.docx-2-Gene_symbol
Caption: Supplementary file1 (DOCX 56 KB)
Genes (12): UGT1A3, CYP3A5, CYP2C8, CYP2C9, CYP1A2, CYP3A4, CYP2D6, UGT2B15, CYP2E1, CYP2C19, UGT2B7, UGT1A1

Column: 43440_2021_337_MOESM1_ESM.docx-3-Protein_fmol_mg
Caption: Supplementary file1 (DOCX 56 KB)
Genes (9): UGT2B7, CYP2C9, CYP2C19, UGT2B15, UGT1A1, UGT1A3, CYP3A4, CYP2E1, CYP2C8

Column: 43440_2021_337_MOESM1_ESM.docx-6-Unnamed_0; 43440_2021_337_MOESM1_ESM.docx-7-Unnamed_0
Caption: Supplementary file1 (DOCX 56 KB)
Genes (13): UGT1A1, UGT2B7, CYP2B6, CYP1A2, CYP2C8, CYP2E1, UGT2B15, CYP2C19, UGT1A3, CYP3A4, CYP2D6, CYP3A5, CYP2C9

Column: 43440_2021_Article_337.nxml--mRNA_vs_protein
Caption: Among investigated CYP450 enzymes, CYP**2**  Correlation between RNA and protein abundance of CYP450 and UGT enzymes in human liver samplesCYP1A2CYP2B6CYP2C8CYP2C9CY2C19CYP2D6aCYP2E1CYP3A4CYP3A5UGT1A1UGT1A3UGT2B7UGT2B15
Genes (12): CYP2E1, UGT2B7, CYP2D6, CYP1A2, CYP2C9, UGT1A1, CYP2B6, UGT2B15, CYP3A5, UGT1A3, CYP3A4, CYP2C8
